Paper: PMC9822106 (part 127 of 178)
Source: Rummagene, which extracts columns of genes from supplementary tables. Genes are given as human symbols even where the study used another organism, and not in the table's order.

Column: pcbi.1010761.s009.xlsx-Epi_GEMs-V5420
Genes (36): CSF3, GIMAP7, RIPOR2, ELN, MS4A1, ABCA7, TRIM66, LPAR2, PROX1, PGLYRP2, MEI1, ZNF487, IL2RB, ZNF329, SDR39U1, ADCK1, CPA5, TUBA1A, CXCR2, SLC40A1, SLAMF9, CATSPER1, PTMA, PIBF1, ENPP4, MON1B, ELF3, PRKACB, ARMC2, CDH23, NEMP2, KDR, JAG1, MYL1, CCDC3, ZNF331

Column: pcbi.1010761.s009.xlsx-Epi_GEMs-V5421
Genes (36): PLXND1, AQP3, HOXD9, ZNF222, JDP2, GZMK, ATP9B, ZNF589, MTERF1, STATH, RHPN1, TPM2, TXK, NAPB, SLC40A1, SCIMP, CENPF, PEX6, GZMB, MAN1A1, MAN2B1, AGAP4, WDR27, PRSS27, CPEB3, TMT1A, KCTD13, SPRR2D, PCDH12, B3GAT1, FCRL6, SOX9, KDM1B, KLK5, CDKN3, GZMH

Column: pcbi.1010761.s009.xlsx-Epi_GEMs-V5422
Genes (42): CTSL, METTL17, APOBEC3F, RLN2, ZNF552, BCAT1, ABAT, ZNF25, ENO3, FPR3, C10orf95, NPIPB15, DHRS9, CHIC1, COL10A1, LIM2, ZAP70, ZNF487, ARMC2, RAPGEF6, TNFSF12, ZNF776, ZNF540, SP4, UNKL, ZNF775, NCKAP5L, RAMP3, IL33R, SLC7A11, FAM221A, MVB12B, PTGS1, CYRIA, PRKAR2B, WBP1, ALDH3A1, JUNB, SLC11A1, FGR, GARIN2, MAP3K12

Column: pcbi.1010761.s009.xlsx-Epi_GEMs-V5423
Genes (39): ATP8B2, CSF3, ZNF14, SSH1, SLC23A2, PRF1, FBRSL1, TRMT1, MAP1A, ZSCAN12, TBCCD1, CAMK4, QTGAL, ELMO2, TIGD7, FMNL3, RGL4, ADAMTS4, ZNF780A, GDF15, SAMD4A, HOMER1, BCAM, CD101, SLC39A8, INPPL1, TSPAN7, TBC1D2B, CD160, CD7, KIR3DL2, HASPIN, FXYD2, ABCB10, FBXO31, ATG9B, SLC11A1, STEAP2, INO80B

Column: pcbi.1010761.s009.xlsx-Epi_GEMs-V5424
Genes (39): MYOM2, ZEB1, BICDL1, PRDM15, ITK, ACAA2, A2M, EPCIP, SOWAHD, TXNIP, SLC18A2, TUBB2B, C1S, GEM, DIPK2B, PRR4, KCNN4, KIAA1958, CD8A, TM6SF1, ANKS3, TOGARAM2, TCFL5, PATL2, CCNB2, MYL9, GUCY1A1, DNASE1L3, SLC40A1, HERC1, CCDC142, FCHSD2, PLA2G7, TTC16, EGR2, INPP5B, TMEM168, AP3M2, SLC36A1

Column: pcbi.1010761.s009.xlsx-Epi_GEMs-V5425
Genes (34): PPP1R3F, RAB29, ENO3, ENPP2, LRRC2, TET3, YBX3, MAPK8IP3, CKLF, XCL2, DIRAS3, SFRP4, CEACAM1, HENMT1, ZNF573, CCDC144A, TTC13, TMEM63A, COL6A1, TSPAN4, OBI1, LMO2, RCN3, AKR1C1, MAP9, CYRIA, MALL, ZNF528, TESPA1, ELF3, GDPD1, GALNT6, IL9R, LYPD2

Column: pcbi.1010761.s009.xlsx-Epi_GEMs-V5426
Genes (36): SIGLEC1, TNF, CYP27A1, ARRB1, SGK3, ATP6V1A, PCBP3, ITPRIPL1, CXCR2, LY9, DTHD1, KIF21B, PTHLH, MVD, NMT2, PASK, ARHGEF15, STC1, DRC2, TNFSF13B, COL13A1, PCSK1N, L3MBTL4, APLN, TNFSF8, EDN2, UBASH3A, APOBEC3H, S100A9, ALDH3A1, ZNF211, SPMIP4, ZNF595, ZNF429, USP6, H3-5

Column: pcbi.1010761.s009.xlsx-Epi_GEMs-V5427
Genes (36): TWIST2, CTSK, ECM2, ZNF266, CDAN1, CLCA4, NCDN, PRRX1, MPEG1, COLGALT2, TNS2, QPCT, JADE1, SIRPG, MILR1, CCDC184, LAMP5, CYTL1, TTC21A, ZNF124, OLIG1, RECQL, STAMBPL1, SLC2A6, PCED1A, APOBEC3A, MNMIP1, PHLDA1, TMEM86B, PMCH, AQP1, SRCAP, RGS5, TREM1, HIGD1B, BIRC5

Column: pcbi.1010761.s009.xlsx-Epi_GEMs-V5428
Genes (42): LMTK3, CBX7, PI3, CSF2RB, ST8SIA1, ZBTB21, AMZ1, RADX, MITF, PDGFRB, ADAP2, BEX3, LOXL2, HDIP1, FCER2, KCNK12, TEPSIN, KLRC4, ANTXR2, GABBR1, KLHL20, XBP1, C2CD3, CEP128, AKT3, MACC1, TYROBP, XCL2, BRWD3, ZNF493, ARRDC5, PGAP1, PBRM1, BCLAF3, PDGFRL, DFFB, CDCA7, ZNF566, ADAMTS9, BST1, S100A8, TMEM200A

Column: pcbi.1010761.s009.xlsx-Epi_GEMs-V5429
Genes (38): MTM1, QTMAN, TMEM120B, ARHGAP18, EXOG, RHPN1, CD247, TPM2, CTSK, SPINK2, SCML4, DNASE1, KIR3DL2, ZNF585B, SH2D1A, LIN7A, EGR2, USP9Y, ZNF317, NEK8, TESPA1, RAMP3, CNNM3, PADI4, ANKRD42, ZMYM3, CD300LB, LTF, TM4SF1, SULT1A3, ZNF525, SH2D3C, RFTN1, CPLX1, DCP1B, CCL7, ITPRIPL1, ATP1B3

Column: pcbi.1010761.s009.xlsx-Epi_GEMs-V5430
Genes (39): EIF3C, FSD1, ZNF689, RAD51D, TNS2, HSPB8, HDAC9, ZBTB34, ZNF841, KRT4, ZNF354B, SAA1, KLK11, SLAMF6, ST6GAL1, RNASEK, PRELP, SLC4A7, FAM184B, PTPRJ, ZFYVE28, PPP1R14A, ID2, LTA, SDS, CHN1, PDE7B, FAM25A, ZNF611, PLPPR2, OLFML2B, CLMN, ZBP1, KLRK1, POU2F2, MON1B, VIPR1, NPC2, FCRL6

Column: pcbi.1010761.s009.xlsx-Epi_GEMs-V5431
Genes (36): GRB10, TMPRSS2, RASSF4, NPIPB4, GAB1, CCDC80, DNASE1L3, NEO1, CD69, MEFV, SPARCL1, FCER1A, ZNF394, LRIG1, SLC16A13, ZNF527, KLRC1, NOSTRIN, PDK1, S100A12, HIGD1B, RIPOR2, TNFRSF10D, LYG2, SETD7, TNXB, NR4A3, C20orf204, GUCY1A1, MTMR6, PMCH, PIF1, HLX, COL12A1, MAST3, ZKSCAN3

Column: pcbi.1010761.s009.xlsx-Epi_GEMs-V5432
Genes (42): NIBAN1, FLT4, P2RY11, ZNF362, FGD2, CRYAB, CYSLTR1, GZMK, CDYL2, ZNF738, ZNF75D, TAGLN, ZNF181, SFXN3, KLHL17, TMSB15B, FYCO1, MKI67, SOCS1, RHOV, CPEB4, NCOA4, CAV1, CALHM2, PKIB, SPNS2, C11orf71, IGFLR1, CSGALNACT1, FMOD, LMTK1, KCNK5, TNFRSF9, NEIL2, GREM1, BORCS5, GAB2, KLRK1, ZNF568, ZNF699, SYNJ1, RAB33A

Column: pcbi.1010761.s009.xlsx-Epi_GEMs-V5433
Genes (34): CACUL1, ANK3, CCL5, NFAM1, ZNF500, TRIM5, RFXAP, TNFRSF9, SAMD9L, STEAP2, ZNF420, RND1, ARHGAP24, NOCT, MFGE8, RRAGD, CHN1, EOMES, ZNF417, COMP, GRAMD1B, KLHL17, SLC49A3, HS3ST3B1, LAMP5, MCOLN2, GSDMB, TNFAIP6, ITM2A, SOSTDC1, NPIPB4, SOS2, G0S2, GSE1

Column: pcbi.1010761.s009.xlsx-Epi_GEMs-V5434
Genes (36): TMEM62, NXPE3, SLF2, C1QA, FAM184A, IFITM3, SYNE3, CCR7, MGST1, GNA15, MAP2K6, FAM25A, CCDC184, SNX10, LAIR2, CD27, FCRLB, TRIB3, TFF3, F2R, AEBP1, DPYD, NCOA4, SELENOP, COL15A1, TRMT2B, TKTL1, HPGDS, KLHL17, LMOD3, C3orf62, RBP7, CTSS, AGAP4, KLRC4, FGD2

Column: pcbi.1010761.s009.xlsx-Epi_GEMs-V5435
Genes (30): NBPF9, BATF3, LRRN3, SUPT3H, UBA7, SGIP1, HAL, CCDC146, KLF8, FAM3D, PLA2G7, FOXP3, SAMD10, ALPL, PDP2, RALGAPB, ITGA5, TMED8, TRIB1, POU3F1, KLHL17, SSH1, HMBOX1, TRMT10B, ACACB, SLC2A3, ALDH3B1, HFE, WBP2NL, NPW

Column: pcbi.1010761.s009.xlsx-Epi_GEMs-V5436
Genes (35): MICAL3, LYN, APPL1, SPRR2D, DPP4, PRRT2, NECTIN4, FABP3, ZNF792, ZNF74, SPNS3, ST8SIA1, CCDC126, KRABD2, SGSM1, ANKRD36B, CACNA1A, GNG8, SERINC2, LTF, ITK, GCSAM, ZNF831, RNF130, PTCH1, CST3, SCG5, SPRR1B, KLHL17, MB, CD8B, SPRR2G, ARHGAP26, MICB, BDKRB2

Column: pcbi.1010761.s009.xlsx-Epi_GEMs-V5437
Genes (40): TAOK2, ANXA1, MDK, UTY, PMS1, CAPN3, RCAN2, CES1, TUT1, MAOB, PSCA, RASA1, MCM5, MYBL1, SH2D2A, CEBPD, RFTN1, ADGRL4, CCND1, FAM13A, TTC9, LIM2, LMTK2, IGHMBP2, ZNF707, RIPK3, BMF, KLHL17, CD101, XCL2, STK36, KLK10, PLAC9, ZFAND4, CXCL12, HAS2, UBA1, TNFRSF4, CIMIP2B, GALC

Column: pcbi.1010761.s009.xlsx-Epi_GEMs-V5438
Genes (36): MYBL1, ZNF467, FBN1, AQP1, PELI3, APOC1, NOTCH1, UPK1B, NRP1, ZNF773, KRT4, NSG1, IRF8, TNF, CEMIP, KANSL1L, C1QB, LIF, GPR155, FAS, APOBEC3A, ABRAXAS1, MAP9, TANGO6, POU2AF1, SESN3, TACSTD2, POU2F2, CCDC9, KLHL17, TF, CXCL13, COL1A2, PFKFB4, GPBAR1, STC2

Column: pcbi.1010761.s009.xlsx-Epi_GEMs-V5439
Genes (42): KIAA1958, TUBB4B, SH2D1A, JAM2, KCNE3, RASGRP4, SLC25A20, PRSS22, INKA2, ZNF525, ASTE1, FCRLA, LY75, IL7R, GAB3, AXIN1, IL2, ELN, GPC3, CIITA, MMAA, ZFP82, GALNT10, USP38, TMOD2, ITPR1, PHC1, ULK2, AKT3, AP1S2, NPL, MT2A, CATSPER1, ARL5B, COX7A1, CCL8, ID2, SAMSN1, FASLG, PLEKHH2, KLHL17, TOR4A

Column: pcbi.1010761.s009.xlsx-Epi_GEMs-V5440
Genes (41): KDR, ZNF682, BLVRB, PTGER2, ZNF384, KLHL17, PFN2, CST7, ZNF726, LMTK1, USP9Y, PDGFRA, MEST, MXRA8, PLPPR2, SMIM14, CD248, ZNF708, POLI, EID2B, KRT80, MBOAT1, CD52, ZNF841, SMARCD3, ARL17B, DUOX2, LYPD3, MMRN2, RELN, GRAP2, NLK, MYEF2, DHX58, GGT1, PGLYRP2, SCEL, ZNF780A, TPSAB1, CCDC3, ZBTB22

Column: pcbi.1010761.s009.xlsx-Epi_GEMs-V5441
Genes (41): CIMIP2B, RCAN2, JAM2, TMSB15B, LAYN, SIMC1, KANK3, KLHL17, RAB11FIP4, CEBPB, TMEM244, MALL, PDLIM3, ACBD4, TGM2, FCHO1, FZD3, ADAM28, TLR6, MRPL38, THY1, SH2B2, FRY, KCNJ8, GASK1B, IL13RA2, MYO7A, KIR2DL3, GTF2IRD2B, SAXO6, H6PD, SEL1L3, TAGAP, CLEC7A, ZNF230, FGFBP2, PASK, GCNT2, EIF4E3, CTSW, CA9

Column: pcbi.1010761.s009.xlsx-Epi_GEMs-V5442
Genes (39): ALPL, CHIT1, SOCS7, TUBA1B, THAP6, FRMD3, MRPL38, EEIG2, INKA2, MMP1, SERPINA1, IL11, CHRNE, PRDM1, TNNI2, SPOCK2, P2RX7, SPRR2D, ZNF566, KLK5, ARHGEF6, KCNG1, GNG2, CPAMD8, PRDX1, MAD2L1, TSPAN7, PDGFB, PAK1, CAPS, COL19A1, LRG1, OLFML2B, EID2B, KLHL17, APOA1, IGFBP4, SORBS2, NEK5

Column: pcbi.1010761.s009.xlsx-Epi_GEMs-V5443
Genes (40): YBX3, NOL4L, ZHX2, CCL28, ASAP1, KLHL17, ETS2, C5orf63, PTPN22, COL5A1, ZNF180, CHRNA1, ATP1A3, SEC24A, TRAPPC10, MMP19, S100A6, PSCA, HTRA3, SLC27A2, ZAP70, RCAN2, CD3G, DUSP1, CNN3, GPRC5A, C2, ITPKB, TAS2R14, PYROXD2, TNFRSF9, SGK1, RFX7, SLC25A35, TYMP, ACTA2, CXCL16, CST3, CTSC, FAM184A

Column: pcbi.1010761.s009.xlsx-Epi_GEMs-V5444
Genes (41): PLBD1, PTGES, GJA4, SFRP2, MKI67, ODAD3, SCG5, RIC3, KLHL21, ZFP30, TPSAB1, PIM2, C16orf54, PDE9A, USP51, ZNF583, MFAP2, HOXB3, MPP1, USP49, BICD1, RNF157, BLTP3B, CD3G, TFR2, ARMC5, PIGR, SOAT1, NPIPB5, KLHL17, INPP5A, CTSL, NDRG2, PID1, BLTP3A, FCN1, STAT4, CALML5, DNAJC27, LRRC2, SLC27A2

Column: pcbi.1010761.s009.xlsx-Epi_GEMs-V5445
Genes (35): GRK5, ZDHHC1, ZNF41, CHST15, BORCS6, C2, RBM47, CXCL13, TMEM176A, ZCCHC18, ZNF287, PRKCQ, RNASEL, TGFB3, IL23A, AKAP5, PLXDC1, KLHL17, IFI27, ZNF816, TUBB2B, ANO9, MLLT11, PLAG1, CDH5, S100A11, KLRK1, DENND3, PABPC3, ZNF615, ZNF347, KCTD18, ACAT1, CCDC146, FAM184B

Column: pcbi.1010761.s009.xlsx-Epi_GEMs-V5446
Genes (34): GLIPR2, MRPL38, CATSPERG, CSF1R, S100A7, TNIP3, POU5F2, GMPR, CCL23, PLAGL1, ATXN1L, STAT4, RFNG, STEAP4, MAP1A, ZNF510, IL24, TSPAN32, PIP4P2, LASP1NB, AGMAT, BRWD3, CD302, TLR7, OVOL1, KLHL17, GADD45B, C1R, ZNF280C, LPCAT4, SRGN, ICA1, OTUD7A, CST7

Column: pcbi.1010761.s009.xlsx-Epi_GEMs-V5447
Genes (35): MYO7A, FICD, BEX2, METTL8, LILRA1, ACTG2, POFUT2, LMTK1, CD5, ZG16B, IFI44L, KLHL17, CFH, CEP85L, RNF157, CYP3A5, RPL23A, RALGAPA2, STRADB, CCDC102B, FMNL3, ARHGEF26, SEMA6A, TLR4, RGPD5, CCL2, GDPD5, TUBGCP4, TCIM, AGO1, CSF1, TPCN1, ZXDA, HIC2, CES4A

Column: pcbi.1010761.s009.xlsx-Epi_GEMs-V5448
Genes (43): STMN3, TNFRSF9, WBP2NL, MTHFSD, KLF8, MT2A, NPPC, APOM, CA13, IL13RA2, ZNF880, UCHL1, FES, RFWD3, RABGAP1, PILRA, SAP25, HEPHL1, GBP1, USP9Y, CPE, FOXP4, ATG7, SPNS3, CSF3, POC1B, INAFM1, SH2B2, TIMP3, LRRC27, KLHL17, CDAN1, PPM1M, BCL2L14, INSL3, DPT, FXYD2, TMEM170B, CTSW, QTGAL, NEXN, ACKR3, PGLYRP2

Column: pcbi.1010761.s009.xlsx-Epi_GEMs-V5449
Genes (42): KLHL17, SLC16A4, NBPF12, ANKRD28, CDHR3, RGS9, LAT2, CTSW, SLC7A7, QSOX1, IDO1, BLK, LGALS7, DRAXIN, CATSPER1, GATA2, CBFA2T3, NKD2, ZNF284, ZNF467, ZNF100, NTRK2, SCGB3A1, PLPPR2, ECE1, CCL23, C10orf95, RFX3, MSMB, MACC1, FBP1, IL33, SLC16A13, ZNF528, NKG7, RNF157, GPX1, NDRG2, PASK, RBM15, ESAM, ZNF273

Column: pcbi.1010761.s009.xlsx-Epi_GEMs-V5450
Genes (40): TXNIP, SENP1, ARMC2, IER3, PDZD4, KIR2DL3, PPP1R3D, SYNPO, ABCA1, SYNE1, ZNF829, ACCS, ACTB, SH2D2A, SMARCD3, LYAR, KLHL17, COLEC12, NT5C2, CCDC152, PIGN, NPIPA1, ZNF75D, HSF4, TET3, SH3BGRL2, LIN37, SETDB1, TIGIT, CXCL10, SPTSSB, XYLT1, PTCH1, SLC17A5, SLC12A6, NQO1, FAM110D, MMP3, ZNF786, DYNLT2

Column: pcbi.1010761.s009.xlsx-Epi_GEMs-V5451
Genes (41): CTSK, TMIGD2, SNTB1, UNC13D, LRRK2, ZNF225, IGFBP5, ALDH2, KLRF1, ATP1A3, HMGB2, FCHO1, COL14A1, KLHL17, G0S2, ZBTB10, ECE1, SAMD3, KBTBD8, NRG1, TMEM191C, HOMER1, NPPC, ZNF141, AP4B1, ZNF844, RLN1, PROCA1, ARAP3, KIAA1958, SPOCK2, CARNS1, HAS1, PIP4P2, PRDM8, ACE, CCL7, SPINK6, TYMP, ZEB2, CAPN3

Column: pcbi.1010761.s009.xlsx-Epi_GEMs-V5452
Genes (39): GALNT6, MATK, PAGE2, DUSP4, CRTAM, TPSAB1, ARHGAP17, DNAJC27, TGFB3, PLCL2, SERPINB7, LYN, RAB13, STARD4, SPI1, CLDN11, CCR4, LMNA, KRT7, MSC, TASL, SERPINB13, APOBEC3D, L3MBTL4, GPR160, RPS3A, EMCN, KLHL15, CD8B, KLHL17, ACP6, MAP1B, MAP3K10, DMXL2, GUCY1A1, ZNF329, TDO2, NAMPT, BLTP2

Column: pcbi.1010761.s009.xlsx-Epi_GEMs-V5453
Genes (40): ZNF879, ZNF587, ZNF431, KLHL15, BICC1, DAB2, RGS14, RLN1, ABCC1, PAQR8, TMEM170B, MAL2, AJM1, MATN3, GOLGA7B, IL4I1, DPEP2, NKG7, RPL7, KLHL17, GLCCI1, DENND11, CEMIP2, RAB29, B3GNT7, ELMO1, AKAP5, SLC35E2B, BMF, CSF3, DHRS9, MGST1, HASPIN, KCTD12, MT2A, PIKFYVE, SCGB3A1, STC1, PTGDS, APOLD1

Column: pcbi.1010761.s009.xlsx-Epi_GEMs-V5454
Genes (38): PDE9A, OLR1, GZMB, ZNF169, SFRP2, SERPINB9, ANXA1, LRRC26, SPIB, RLN1, POU3F1, PAX5, SH2B2, CDC20, CH25H, ZKSCAN3, ALPK1, PDGFRB, PPM1N, POC1B, SP140, WDR7, SAMD3, CCL17, KIAA0513, FIZ1, OLFM2, IFNG, KLHL17, TMOD1, ZNF517, KLHL36, PCDH17, CD83, ENG, STARD9, SORL1, HOXB3

Column: pcbi.1010761.s009.xlsx-Epi_GEMs-V5455
Genes (37): LRRC37A2, SPNS2, KRT7, MAP1A, FCGR2B, ZFAND4, STX12, GPR65, KIF13A, DGKQ, CEBPA, ZNF12, CTSS, HDC, FOLR2, ALS2, DHX34, KANSL3, CD5, DPEP2, PAPPA, KLHL17, POGLUT1, FXYD7, NCCRP1, DEGS2, DNASE1L3, KLHL3, PRF1, MMP1, MS4A6A, IL2RB, ACRBP, IL10, TNFSF14, KLRC2, MMP9

Column: pcbi.1010761.s009.xlsx-Epi_GEMs-V5456
Genes (39): CATSPERG, SERF1A, FLT1, VAV3, METRNL, ITGAX, MACC1, TNNC2, SERPINE1, QTMAN, CCDC152, CEBPD, IRAK3, PDE3B, TMEM143, NEIL1, ZNF296, THBS1, NPC2, CR1, MGRN1, KLHL17, ZDHHC21, RRAGD, RNASE7, PYHIN1, NCOA4, HEG1, IL18R1, ID4, CHKB, LY9, PAQR7, SMCO4, SFI1, FAM184B, LRRC25, APOA1, ZNF597

Column: pcbi.1010761.s009.xlsx-Epi_GEMs-V5457
Genes (41): CD101, ANKRD55, CSTB, IPMK, RRAD, ZNF331, CDK5R1, ZNF792, BST1, E2F5, RBP5, TMEM255B, BHLHE40, UPK1B, YY2, NDST2, DUSP1, RINL, CD200, ARHGAP11B, VPREB3, CRISPLD2, FRMD3, CSF2, JAG2, KLHL17, KLRK1, FTL, PLK1, COL6A2, NDOR1, LCE3D, FCAR, NBPF11, PIEZO2, GNG2, HPGD, AGAP4, LRRC32, EID2B, ALOX5

Column: pcbi.1010761.s009.xlsx-Epi_GEMs-V5458
Genes (37): CAMK4, CXCL14, FGD2, GFI1, YJEFN3, MALL, LPL, ZNF879, PPIAL4G, FBN1, ZNF829, H2AZ1, ABTB3, TOP2A, MAPK11, STAG3, MICB, SLC2A13, ADCK1, PIGB, ZNF700, POU5F2, C1S, PLXND1, RRAD, SBSN, LMO2, SGSM1, ZSWIM1, STMN1, PLA2G6, ABCA4, OSM, KLHL17, TNFSF4, EAF2, FGR

Column: pcbi.1010761.s009.xlsx-Epi_GEMs-V5459
Genes (43): ENO3, PDZD4, PLCL2, FILIP1L, BEX5, GPR35, TMT1A, EZH1, MMRN1, NLRX1, DMGDH, MUC1, CAPN3, CTSV, MGLL, GSTM3, KANK3, FCMR, PTN, EMB, APOBEC3A, S1PR5, TRAPPC5, KLHL18, KIR2DL4, KLHL17, ZNF134, AK5, CXorf65, VCAM1, NIBAN3, COL4A2, STAG3, ZNF398, CCDC88B, MEFV, CEP120, RPL3, SLC25A30, GNG2, SLC2A3, SLFN12L, C12orf42

Column: pcbi.1010761.s009.xlsx-Epi_GEMs-V5460
Genes (39): DUOX2, IL4I1, ADIRF, RCSD1, TNFSF8, CLMB, GNAO1, UPK1B, MRGPRF, C5orf22, ANGPTL2, FOXP3, HSPG2, ADAM28, RGPD5, PDZD4, ZNF529, RAMP3, KIR3DL1, FOXO4, ZSCAN9, RAB29, CYGB, KLHL17, EMILIN1, IER3, GNAQ, FBXW8, INKA2, MCOLN2, ZFP14, ZNF134, RGS3, COL5A1, FLT4, MEF2C, CRCT1, PI3, MGLL

Column: pcbi.1010761.s009.xlsx-Epi_GEMs-V5461
Genes (38): KLHL17, SPARC, IGF1, LY96, P2RY8, PRRT2, NLRC3, ATG16L2, RPA4, TMEM156, ULK2, EFEMP1, CD1E, MEF2C, VIPR2, HYAL2, TNFRSF13C, RLN1, RECK, DOP1B, STAT5A, CCL19, TRAPPC5, SAMD10, FFAR2, PROK2, CTSW, NOL4L, RBL1, HELLS, MRPL53, SBSN, AEBP1, SPRR2B, FMO4, NR2F1, APBB3, SLC18A2

Column: pcbi.1010761.s009.xlsx-Epi_GEMs-V5462
Genes (36): SEZ6, ADM5, ABCB1, LMNB1, ADGRL4, TLR6, KLF8, DMKN, MGST2, USP49, FOLR3, TRPV2, TFPI, NLRX1, CARF, NTRK1, CP, EPB41, SLC2A3, LMTK1, GDF15, MMP3, SERPING1, ASPHD2, FAM117A, RAB37, LYVE1, IL7R, ZMAT1, KLHL17, CA2, SEC31B, TYW1B, JCHAIN, CSTA, PTCD3

Column: pcbi.1010761.s009.xlsx-Epi_GEMs-V5463
Genes (38): VAV1, VCAN, ZNF766, BTLA, IPCEF1, SFRP4, RNF125, COLGALT2, TSC22D1, MATN3, CA5B, PROSER1, PPP1R3D, MMP10, IL9R, GALNT7, GLT1D1, DRC2, KMT2D, INPP4B, PXDN, ZNF14, TYW1B, ADGRE1, STS, FOXP3, PNP, ZNF587, TGM2, FCRLA, RASA4, RAB33B, ZMAT1, KLHL17, ANKAR, PMP22, CD300C, MT1E

Column: pcbi.1010761.s009.xlsx-Epi_GEMs-V5464
Genes (39): SCML4, GABBR1, KCTD12, MMP23B, TEP1, ATP8B4, TAPT1, ACP6, SELE, CALD1, CATSPER2, TMEM161B, RCAN2, NOMO3, DHRS9, LPL, PNMA5, CDH23, CD248, GLIPR2, MLC1, ARMC2, WFDC1, TNFAIP6, KLHL17, PTPRB, DENND1A, SOAT1, PROX1, RETREG1, SAXO6, GPX2, RBM27, CD247, CLIC5, FBXO33, EVI5L, SENP6, RFLNB

Column: pcbi.1010761.s009.xlsx-Epi_GEMs-V5465
Genes (39): PPP1R16B, DCP1B, FN1, FCER2, RRAGD, MKI67, LRRK2, SETBP1, CD244, SPNS3, RGPD5, MMP17, KLHL17, SMYD4, SMAD5, ZNF200, PREX1, CD300LB, PHF7, ZNF701, MPHOSPH9, POLI, ARHGAP11B, SLC49A3, ZNF844, TTC13, ZNF563, C11orf96, SPHK1, GRAP, THBS1, ZNF738, CEACAM6, RGS13, MATN3, GAS1, CH25H, RGS9, GNLY

Column: pcbi.1010761.s009.xlsx-Epi_GEMs-V5466
Genes (42): CD19, KLRC4, MS4A2, TPK1, NPIPA1, SLC22A15, ZNF48, PDLIM4, SULT2B1, KCNK5, SLC23A2, H4C16, CSF2RB, BEND7, KCNJ8, STXBP4, BNC2, ZNF684, KLHL17, MAST3, MCF2L2, GPRC5A, PLEKHN1, AHCYL2, GZMB, GSTA1, ZNF700, CYRIA, WNT10A, IL10RA, CARF, PEAR1, PIP4P2, MCEMP1, TRABD2A, OLFML2A, TLR5, EDEM3, EOMES, PAQR6, SLC2A3, LFNG

Column: pcbi.1010761.s009.xlsx-Epi_GEMs-V5467
Genes (43): ZNF585A, SOWAHD, MBNL3, FAM117A, MAOB, SUSD1, LYZ, NOTCH3, GPBAR1, LRRC26, GABRP, TRAF5, ELK3, ZNF747, LAG3, MAP3K14, ZNF568, BBC3, RBM47, ZNF211, PLEKHB1, TPPP3, KLHL17, COL1A2, AKNA, COLEC12, ZNF540, SCN9A, C6orf132, ZNF708, ZNF571, DIO2, ITM2C, ABCD2, MED23, SERPINB2, ZNF160, ACP3, LAMA3, ZNF28, HUS1B, NELL2, CKM

Column: pcbi.1010761.s009.xlsx-Epi_GEMs-V5468
Genes (45): ATP7A, GPR84, PCOLCE2, GABRP, PARD6A, FICD, SCGB1A1, OAF, ARL11, RARRES1, PAGE2, ZNF124, ERCC6L2, MMP11, ABCG1, CCL21, USP35, NINJ2, NOTCH4, FRAT1, SERPINB13, CXCL10, KRT4, CA2, ABHD18, MMP7, MEI1, MYD88, UACA, CHST15, FHL1, DEFB4A, KLHL17, SLA, MPP1, CGAS, GZMM, CALD1, SLAMF7, KIR3DL2, ELK3, ZNF701, CXCL1, DGAT2, CEMIP

Column: pcbi.1010761.s009.xlsx-Epi_GEMs-V5469
Genes (38): PRKCE, KLK10, LMBRD2, CIDEB, TFF3, COL8A1, PIF1, PDE1B, SORT1, CD8B, ZNF107, SETBP1, PRR5L, ZNF80, TNNC1, RCBTB2, IFI6, PTGES, UNC119, TCAF2, SPRR2F, NEXN, ANGPTL4, ZNF160, KLHL17, FBXW8, ITPRIPL1, BEX3, TPSB2, FICD, PAEP, TNFRSF9, COL6A2, POLG2, VIPR2, DUS2, ACBD4, PHACTR1

Column: pcbi.1010761.s009.xlsx-Epi_GEMs-V5470
Genes (42): ZXDA, GDPGP1, BLK, MYL2, ZSWIM9, MTHFSD, GPR55, PNMA5, SLC49A3, NPIPB15, ZNF808, FTL, CCNB2, CEP126, ZNF318, WDR7, ATP8B2, MCRIP2, COMP, LAG3, ARHGAP24, IRF5, COL18A1, ID4, MPEG1, KLHL17, ARHGEF15, SPRR2G, EREG, KLRK1, CPM, CYP2R1, ZNF160, ZNF80, CLSTN3, ITGA1, FXYD7, RAPGEF3, DYRK2, GOLGA8Q, LRRC26, VIPR2

Column: pcbi.1010761.s009.xlsx-Epi_GEMs-V5471
Genes (38): ZSWIM6, ATP8A1, CENPL, GASK1B, LIPA, SULT1A3, CD40LG, CDK1, GJB6, LAT2, SARM1, NAMPT, TET3, KLHL17, SLAIN1, EVI5L, MROH8, SPNS3, PABPC3, TSHZ1, GPR160, SOD3, IFI6, ZNF445, CST6, SETBP1, MYLIP, CLEC16A, PLAG1, PLEKHG3, ZNF181, ZBTB32, ZKSCAN2, RFX2, ZSCAN16, SPNS2, NOL4L, ZNF761

Column: pcbi.1010761.s009.xlsx-Epi_GEMs-V5472
Genes (38): CD2, PDPN, ZNF569, KIR2DL1, ESR2, RLN1, IL21R, SMAD9, RGPD5, GPC3, PRDM15, GZMK, CCND2, MYCT1, TLR6, DNAH1, KLHL17, JAK3, AGR3, ZNF548, ZNF829, AKR1C1, GPNMB, HUS1B, CYP24A1, MSC, SPARC, FAM228B, ITPR2, INHBA, NCCRP1, TATDN2, IQCN, MFAP4, YOD1, RND1, RHEX, CLDND2

Column: pcbi.1010761.s009.xlsx-Epi_GEMs-V5473
Genes (38): DEGS2, ZNF550, POLH, PDGFD, AGR2, PASK, UTS2, KLHL17, FOXO4, ZNF211, SPOCK2, PLAGL2, WWC3, ZNF773, DPF3, CHI3L2, ZNF117, KDR, TNNI2, NAP1L2, FES, ZNF566, UBASH3B, FEZ1, AMPD3, CLSTN3, PILRA, TIPE2, CST1, POU3F1, POLR3A, TPPP3, MEST, SERPINB2, SULT2B1, IL17RB, G0S2, HSPB1

Column: pcbi.1010761.s009.xlsx-Epi_GEMs-V5474
Genes (41): PRSS27, TIRAP, SPRR3, COLEC12, JUNB, KLHL17, FAM110A, QTGAL, SERPINE1, DTHD1, DUOXA2, ATP11A, CLEC10A, E2F5, BCAS1, TRIM52, SDC2, FZD10, GNG8, CREBZF, ZEB2, INTS4, NCDN, ZNF563, KLRK1, SESTD1, ZNF568, ZNF506, P2RY11, FAP, EFNA5, BCL2A1, MAP1B, PRSS57, CAVIN1, KRT23, ATP8A1, UBE2S, PLAU, ITGAM, ZAP70

Column: pcbi.1010761.s009.xlsx-Epi_GEMs-V5475
Genes (43): ACRBP, GHRL, GNA15, ZFYVE28, CCR7, KLHL17, IL18R1, RGS4, COL5A1, TYW5, DST, UCHL1, LY6G5C, APBA2, IL33, SAA2, RARRES2, PCED1A, CD38, CALHM6, IRF9, GDF11, CD19, PTPN22, SYNE3, MYEF2, WIPF3, L3MBTL3, CAVIN3, F2R, GDPD1, CD14, ICOS, GRAP2, SMIM43, ZBTB49, ESR2, GPR171, ABTB3, ALDH3B1, RAMP3, MROH8, IFIT2

Column: pcbi.1010761.s009.xlsx-Epi_GEMs-V5476
Genes (36): GPX3, P2RY11, UBASH3A, CCDC80, POLR3A, LRRC27, JAKMIP2, F2R, CSF2, FCAR, MYL9, FGFBP3, TSHZ2, CLU, NEIL1, CENPL, HK2, NPEPL1, YPEL2, MYO7A, KIF13B, PLK1, KLHL17, CEMIP2, KICS2, MS4A4A, ERO1B, CD300C, GRB10, CDC14A, RUNX3, NOTCH4, MCM7, DGKE, CIMIP2B, KLRG1

Column: pcbi.1010761.s009.xlsx-Epi_GEMs-V5477
Genes (45): GATA2, CX3CR1, PIK3C2B, VSIG1, TBCCD1, ZMYM3, S100B, ZNF528, DLC1, TSPAN1, IL26, PRDX1, FAM184B, CPT1A, ACSS1, PRAM1, BACH2, S100A4, AXL, C11orf96, LDLRAD4, TGFBR3L, ATP7A, CD177, ASPN, DAB2, SIGLEC5, ADCK1, SETBP1, EME2, LYRM9, ZNF275, GIMAP8, CALCOCO1, KLHL17, ZNF665, NCF4, TFF3, ST3GAL2, C1R, MSMB, GPR35, NOL9, NPW, YOD1

Column: pcbi.1010761.s009.xlsx-Epi_GEMs-V5478
Genes (44): ITIH5, CXCL10, ZSCAN5A, NAP1L2, SEMA3B, HLX, TMT1A, CCDC152, SPIB, PIP, SLC17A5, MIGA1, SYNJ1, PHACTR1, SMAD7, KLHL17, CHM, HVCN1, DIP2A, VIPR1, SPOCK2, DNHD1, PGF, NUDT7, MMP2, SLFN13, CXCL13, SMARCC2, VNN2, PPP1R12C, ARL17B, TBCCD1, INPP4B, NR2F1, STIM1, MASP1, IPMK, COL1A2, IGSF6, LY96, HRH2, CPNE8, ENPP4, ZDHHC21

Column: pcbi.1010761.s009.xlsx-Epi_GEMs-V5479
Genes (42): C11orf21, NUSAP1, AMY2B, LAT2, TAFA2, TBC1D5, ZNF407, ZNF429, EGLN3, LOXL1, VCAN, IRAG2, ZNF799, CA9, KIR2DL3, DNAH1, AGMAT, NLRP3, FCGR3A, FBN1, MATN2, ZNF256, LRRC26, ZNF350, YPEL4, MEOX1, NR4A3, MILR1, C5orf63, NOXA1, CACNA2D4, FCRL1, PATZ1, INHBA, RNF39, FLT1, ATP8B4, KRT23, KLHL17, GPRASP1, CTHRC1, TLR8

Column: pcbi.1010761.s009.xlsx-Epi_GEMs-V5480
Genes (44): FOS, MYCL, CYGB, MAN2A2, NLRX1, CCND1, PCDH12, ZNF211, IL17RB, ACACB, CIITA, ITK, LAIR1, VIPR1, CYP4F22, PCOLCE, GPR18, KLHL17, CIART, CMTM2, ZNF540, FOLR3, DIRAS3, SORBS2, CYP1B1, MYC, LIX1L, PLAU, RRAD, MYOM2, ACTN1, ZNF738, ACKR1, FSD1, TADA2B, HHAT, USP35, KIR2DL3, UBE2S, SFRP1, CACNA1A, NSG1, THEMIS, ZNF841

Column: pcbi.1010761.s009.xlsx-Epi_GEMs-V5481
Genes (38): ZNF275, H3-5, POU2F2, PEX39, BEX3, FRZB, IL36G, SGIP1, RNF122, PLCL2, ZNF212, BEST1, SERPINI1, KBTBD3, KIAA0825, COL10A1, LZTR1, SSH1, RGS1, IL11, BPIFB1, DUSP4, OGFRL1, TMEM204, ACE, ZNF517, PTTG1, PAFAH2, ALDH1A3, HSH2D, C1orf21, STX11, ADAMTS9, TRIM39, PLK1, MAOB, KLHL17, MFAP5

Column: pcbi.1010761.s009.xlsx-Epi_GEMs-V5482
Genes (35): LRRC37A2, MAP3K11, SFI1, DPEP2, KLHL26, DSTYK, NSG1, SMOX, TRAPPC5, AKR1C2, MAP1B, NAIF1, VIPR1, MMP9, TAF1A, ACKR4, MEI1, SNX22, IL33, IL17A, MXRA5, AJM1, HYAL2, TSHZ3, ZBTB37, CD244, KLHL17, ST8SIA4, LAMP5, TM4SF18, LASP1NB, RNF144B, TRIB3, TAS2R14, ARHGAP25

Column: pcbi.1010761.s009.xlsx-Epi_GEMs-V5483
Genes (39): YPEL4, TTC21A, NKRF, FOXP4, TTC13, ATG16L2, KLHL17, ARL17B, TMEM135, FFAR2, CLIP4, CHKB, NHLRC4, MBOAT1, LOXL2, AKAP5, COL4A2, SPATA2L, ENPP5, NBPF3, ZNF236, ESAM, PIP, PIK3CD, ITGB2, SDR16C5, TRIM46, THBS4, STX11, FXYD2, TGFBI, KRT80, KCNJ8, SWT1, PDK1, RGS4, SPON2, TTC9, DYNLT2

Column: pcbi.1010761.s009.xlsx-Epi_GEMs-V5484
Genes (40): MMEL1, SAMSN1, APCDD1, SH2D1A, WNT2, CCR10, KLHL17, SPTSSB, TTC13, GJB2, XRRA1, SEMA7A, AREG, VPS11, LZTR1, KIF13B, ADH7, C1QB, LIPH, SPRR3, CAV1, MLC1, KPNA5, PYGO2, ZNF726, MBTD1, APOA1, CD2, ZC2HC1C, SERPINE1, NINL, KCNA3, RCAN2, FBLN7, COX7A1, CEBPA, ELN, SFRP1, ZNF169, CCDC144A

Column: pcbi.1010761.s009.xlsx-Epi_GEMs-V5485
Genes (36): PCED1B, GKAP1, GARRE1, TBXAS1, PLCB2, CDHR3, KPNA5, MMP7, ABAT, ARSB, LAIR2, RPS27, ZNF540, RAPGEF6, TPSAB1, FBP1, TBKBP1, TRIB3, ANKH, CXCR2, ELF4, PLTP, SST, CARNS1, TGM2, TMTC1, DUS2, ZSWIM6, LILRA2, ARMH1, MYO15B, ZNF160, BDKRB2, KLHL17, FAM13B, IFIT3

Column: pcbi.1010761.s009.xlsx-Epi_GEMs-V5486
Genes (41): MLC1, ZNF862, COL8A1, SPRR2D, SPATA13, EPC2, RECK, FAM167B, GRAP2, LIPA, NRL, CD86, SPAST, CHST2, CCDC57, FCGBP, MAP2K6, FOXO4, DEFB1, RASGRP4, DNASE1, TNNC1, TNFSF12, TPD52, GCSAM, ZNF169, PEAR1, GOLGA7B, GAPDH, RGL4, LRRC69, KLHL17, NFE2, NFKBID, PYHIN1, SERPING1, COL4A2, DGKE, RHEX, NXPH4, KMT2D

Column: pcbi.1010761.s009.xlsx-Epi_GEMs-V5487
Genes (43): PRKCE, DCP1A, DGCR6, RUNX2, PTPRO, CAVIN3, ADHFE1, JCHAIN, HOXB2, GCNT4, MTMR1, DUS2, LRRC2, AKR1C3, TMEM71, C1orf21, TET3, MSC, HCK, ZNF525, RHOV, KLRB1, KLHL17, FCMR, AZGP1, SETD1A, SDE2, KYNU, MYH11, EDN2, ARL11, ZBTB39, PAQR3, TMEM106A, MTSS1, CCND2, GRHL1, BEX2, HEG1, SNAI1, RAPGEF3, PPP1R14A, IGFBP7

Column: pcbi.1010761.s009.xlsx-Epi_GEMs-V5488
Genes (39): FUT4, SLC24A1, WNT2, KLHL17, MED26, WIPF3, ZNF669, PPM1L, HELLS, SLC40A1, RUBCNL, SERPING1, CALD1, IL10RA, EPS8, AGFG2, NRG1, ZNF48, TCF4, PTX3, ZNF169, STC2, WFDC2, TCIM, STAT4, NTRK2, ZBTB34, TMEM182, CYB561D1, PTGIS, ADGRG5, UBA1, FOXP4, CLDN5, NAP1L5, DTX3, ZNF564, C2CD3, ZNF862

Column: pcbi.1010761.s009.xlsx-Epi_GEMs-V5489
Genes (36): DPT, LAIR1, IGHMBP2, F2R, CXCL13, THBS2, CD19, GNG11, IL33, NPIPA1, KLHL17, ZKSCAN3, PLVAP, ZNF592, DFFB, SUGCT, C16orf54, DGKE, NPIPB4, KIF13B, AMPD3, SCGB1A1, PAPOLG, TNNT1, SMARCA2, NPDC1, PRR7, SNX10, IL6ST, ZNF254, RLN1, AK9, ARHGEF6, DMXL2, SLC1A7, STAT5A

Column: pcbi.1010761.s009.xlsx-Epi_GEMs-V5490
Genes (39): TNFRSF10D, TCIM, TNNT1, THSD1, BCAS1, CBLL1, DCAF15, FBN1, SLN, TIE1, FAM169A, KRT80, RLN1, CD7, SPON2, NEO1, TOGARAM2, KLHL17, PLXDC2, NBPF15, ADAP1, DENND3, CDC14A, HAL, AGAP9, IRAK3, MMP9, IRF2BPL, MT1E, MEOX1, PDZD4, PHLDA1, ENPEP, ACTC1, ZBTB20, GAS7, CYYR1, CLEC14A, FAM43A

Column: pcbi.1010761.s009.xlsx-Epi_GEMs-V5491
Genes (42): CCR10, SULT1A3, KLF12, GFI1, JADE1, CH25H, IL10RA, TMEM204, CATSPER1, ZNF142, TIMP2, LRCH3, ZNF180, EFNA5, IFNG, SPEF2, CSF2RB, FGFBP1, HELQ, KLF4, ZKSCAN8, HDAC4, DPF3, OLFM2, RIC3, AKR1C1, HELB, CD7, ANXA3, TK2, KLHL17, CLEC14A, ARAP3, GABRP, TCP11L2, APOC1, TF, CKS2, GZMM, MMP19, GSTP1, SLC31A2

Column: pcbi.1010761.s009.xlsx-Epi_GEMs-V5492
Genes (39): ZFP82, TRIM73, LRRC75A, DGKE, NOCT, HVCN1, KLHL17, BEX3, MUC4, QPCT, AGR3, TRAF1, MMP12, STK32C, AIF1, TNFAIP6, BEX4, ZNF43, BCAM, TMEM229B, GGT1, ADGRL2, GAPDH, SLCO2B1, SGIP1, SLC8A1, PLCG2, AXL, HSPA1L, CXCL8, PTGS1, ZBTB26, IL1RN, LY96, DDX51, WDFY3, SLC43A2, ECHDC2, PGM2L1

Column: pcbi.1010761.s009.xlsx-Epi_GEMs-V5493
Genes (40): GJB6, SPTBN1, TECPR1, KANK3, GLIPR2, SERPINB4, NUP153, TNFSF10, BEX5, CD248, FCSK, CMTR1, THY1, MAN2B1, ADAP2, SERF1A, ESCO1, SPP1, CSF2, PLAG1, STATH, ZNF75D, ZNF585B, IL9R, PLXND1, FAP, SERPINB9, HHAT, GJB2, KLK10, ZFP30, TYMS, CRTAM, STRBP, COL8A1, STX12, KLHL17, ADGRF5, CLEC14A, SPINK2

Column: pcbi.1010761.s009.xlsx-Epi_GEMs-V5494
Genes (39): SCPEP1, CCR7, IL12RB2, PLAU, HOXD9, KLHL17, PYROXD2, RAB8B, PROSER3, AMIGO2, CD247, ZNF516, RSAD2, CAVIN3, FGD3, MVB12B, TMPRSS11D, ITK, PIGB, DUSP4, CKLF, CTSD, CBFA2T3, ABHD14A, NATD1, CD22, TWIST2, KRT6B, POMC, WWP2, MROH8, FICD, ARHGAP17, PHLPP2, PDP2, TFEB, TAGAP, H2AZ1, ZNF683

Column: pcbi.1010761.s009.xlsx-Epi_GEMs-V5495
Genes (44): UBASH3A, NFE2, MILR1, MYB, FAXDC2, MICB, SYNGR1, PECAM1, IL4I1, TUBB2B, NLRP2, GRN, NKD2, SEMA6B, AP4S1, VIM, GRAP, LIX1L, PDZD4, MS4A4A, SLC39A8, BEX3, OSBPL7, PTX3, RCAN2, TOP2A, EDN2, IL6R, POU2AF1, PODXL, MAGEE1, ID2, ZNF808, SMAD9, LAG3, ATP10A, CPAMD8, KLHL17, GALNT7, DEFB4A, LDLRAD4, FDXACB1, SAA2, RASSF2

Column: pcbi.1010761.s009.xlsx-Epi_GEMs-V5496
Genes (38): UBE4B, THBS4, RAD51D, LYZ, TTLL3, SLX4, ORAI2, IL12RB2, TDRD9, EPCIP, CACNA2D4, GABBR1, DRAXIN, TYROBP, ZNF101, SERPING1, NAPB, MEOX1, TMEM229B, STX12, FBN1, S100A11, MRPS24, SH2D3C, RAMP3, ZNF668, BFSP2, FAXDC2, MGP, CSGALNACT1, KAT2B, RGS16, KLHL17, ZAP70, GZMB, BMF, WDSUB1, CHKB

Column: pcbi.1010761.s009.xlsx-Epi_GEMs-V5497
Genes (40): PARP15, NFATC1, NEMP2, CFB, KRT75, SLC23A2, SOCS2, CCL11, MICAL3, PLAAT2, SLC16A13, UBASH3A, LETM2, H2BC15, PHACTR1, SLC18A2, SETBP1, CCDC102B, SLC16A3, SYNGAP1, KRT1, RCBTB1, PADI4, TSPOAP1, EPB41L3, RHOV, CBFA2T3, ZNF280B, KLHL17, ZNF528, S100A6, SCN9A, TPPP3, EPS8, CXCL9, RAMP1, CDKN3, PIK3R5, SIGLEC7, SNX20

Column: pcbi.1010761.s009.xlsx-Epi_GEMs-V5498
Genes (35): TIMP2, NINJ2, IGSF22, CHN1, CCL5, MCAM, ETV1, SPNS3, MBNL3, LCAT, SERPINB9, FBF1, WIPF3, TCAP, KYNU, LCE3D, TREM1, APBA2, ECM2, MFAP2, ZNF563, BMF, KLHL17, IKZF2, GPRC5A, KIR3DL2, KIF19, SYP, ZNF319, GPHRB, ARMCX4, CYP4V2, GK, UACA, PAK1

Column: pcbi.1010761.s009.xlsx-Epi_GEMs-V5499
Genes (40): RECK, NBPF3, CBX7, ADAMTS4, VMO1, L1TD1, SRGN, ENPP4, ACKR1, ZNF589, ZNF738, SOBP, ASPM, CEACAM21, ITGAX, ZNF783, ARL8B, KRT13, SLFN12, FNDC1, PDIK1L, SLN, DTHD1, NFKBID, IDO1, CBFA2T2, ATG2B, RPS3A, MCM5, IL1B, ASPN, KLHL17, MYO6, FAXDC2, PDE9A, TCEANC, SOAT1, AKAP5, GZMM, IL18RAP

Column: pcbi.1010761.s009.xlsx-Epi_GEMs-V5500
Genes (36): ZNF273, SESTD1, HMGCS1, FMNL3, RUNX2, TRAF1, ADAMTS1, AQP1, SPON1, TMCC3, TTC12, CRISPLD2, KBTBD8, CFP, ZC2HC1C, MUCL1, ADGRE1, ETFBKMT, EGFL6, SPNS2, FAM8A1, BCDIN3D, SPARC, RBM34, NFKBID, NCR3, IFFO1, TIMP1, F2R, FKRP, C19orf38, MON1B, NBPF11, C17orf67, IQCN, KLHL17

Column: pcbi.1010761.s009.xlsx-Epi_GEMs-V5501
Genes (39): ZNF282, A2ML1, ZNF124, ZC3H12D, OVOL1, ENPP2, RGS2, ERO1A, RIN3, AP1AR, RAB24, EMB, MEMO1, TNF, SEMA6A, AKAP5, SERPINB7, LMTK3, SYTL2, VCAM1, RARRES1, COX4I2, H2AZ1, ZNF568, EOMES, TCN2, RHOU, TNFRSF1B, TMIGD2, TXK, IGFBP5, TUBA1A, COL1A2, NPL, SYCE1L, KLHL17, TRIM59, GNGT2, TNFRSF4

Column: pcbi.1010761.s009.xlsx-Epi_GEMs-V5502
Genes (38): SGK3, DOCK2, METTL18, HEATR5B, RASGRP1, PLCL2, FSTL1, GPX2, GADD45B, SELL, ZNF529, CD5, SLC40A1, ATAD2, SH3YL1, ZNF583, KLHL17, LCN2, AKR1C2, IFI6, HERC3, TRAT1, FBXO41, DCN, PTX3, SLFN11, JADE2, ENO2, ZG16B, LIM2, TMEM106A, PLCE1, MT1M, PRR4, KCNE4, NBPF3, PLXDC2, POLD4

Column: pcbi.1010761.s009.xlsx-Epi_GEMs-V5503
Genes (40): KLHL17, CCDC170, PF4, ZGLP1, BTBD9, CCL4, FGL2, BLTP3A, CAMK1, FXYD6, ZSCAN16, P2RX5, WDR7, C1orf162, ZNF74, ZNF793, H2AC8, ZNF333, RSKR, BICDL1, CLCN5, AMY2B, LTB, SERPING1, ZNF254, ZNF8, ATP8B2, ZNF304, ENO2, PLXND1, MBNL3, RPS6KC1, HPSE, PLXNA3, COXFA4L2, BST1, GFOD1, CLEC4G, CD96, CTSC
